Paper: PMC11980310
Source: Rummagene, which extracts columns of genes from supplementary tables. Genes are given as human symbols even where the study used another organism, and not in the table's order.

Column: 12943_2025_2314_MOESM12_ESM.xlsx-Antibody-Name
Genes (6): CD4, CD68, CD8A, CEACAM1, HAVCR2, UBASH3B

Column: 12943_2025_2314_MOESM14_ESM.xlsx-Sheet1-Hepatic_score_gene_set
Genes (85): ABCB11, ACOT12, ACOX2, ADH1A, AFP, ALB, ALDH1B1, ALDH1L1, ALDH4A1, ALDH6A1, ALDH7A1, APOA1, APOA2, APOB, APOC1, APOC2, APOC4, APOE, APOF, APOH, APOM, AQP8, ARG1, AVPR1A, B4GALNT1, BBOX1, CDC50B, CES1, CPB2, CPM, CPN1, CPS1, CPT2, CYP39A1, DPYS, ENPP2, ENPP3, ENPP5, EPHX1, FMO1, GPLD1, KMO, MAT1A, MIOX, MOCOS, NHERF1, NUDT18, PAPSS2, PEMT, PGLYRP2, PON1, PPARA, PPP1R3B, RARRES2, SERPINA1, SERPINA10, SERPINA6, SERPINC1, SERPIND1, SERPINF1, SERPINF2, SERPING1, SLC10A1, SLC19A2, SLC25A1, SLC25A10, SLC25A13, SLC25A15, SLC25A39, SLC25A4, SLC27A2, SLC2A2, SLC31A1, SLC35F5, SLC36A2, SLC37A4, SLC38A4, SLC39A4, SLC39A5, SLC67A1, SLC6A13, STARD5, SULT1A1, THRB, TTR
